Paper: PMC10844833 (part 6 of 6)
Source: Rummagene, which extracts columns of genes from supplementary tables. Genes are given as human symbols even where the study used another organism, and not in the table's order.

Column: mmc4.xlsx-Sheet1-Unnamed_1
Genes (69): CP SEMA4D LRP6 SDCBP GPC1 VLDLR TMEM132A FGFR1 ITGA6 LUM CACHD1 MAP4K4 GPC4 EPHA4 SEMA3E PTK7 DKK1 TNC PCSK9 ST8SIA4 ADGRG1 LIF STC1 CHST3 PDCD10 LAMC1 LOXL2 LRIG1 NRP1 LOX MET A2M CDON ADGRL1 FBLN2 PCDH7 EPHB6 ACP3 LAMB1 DCBLD1 IGSF9 VASN C4B EFNB3 CA9 PDCD6IP GALNT10 TNFSF10 TGFBI PTX3 RPN1 ATF6 ST14 NECTIN1 ROBO1 IL1RAP PAM SEMA3C NEO1 DIP2B PXDN MANBA PTPRS PLOD2 CELSR2 PLAT PTPRF IL27RA LTBP1
